Source: Rummagene, which extracts columns of genes from supplementary tables. Genes are given as human symbols even where the study used another organism, and not in the table's order.

Genes (10): AMBRA1, ATG14, ATG5, CSNK2A2, MAP1LC3A, MAP1LC3B, MFN1, OPTN, TOMM22, VDAC1
Column: 41598_2022_Article_23463.nxml--Gene_symbol
Caption: The flow of this study is shown in Supplementary Fig. **1**  General characteristics of genes in the prognostic gene signatureAMBRA1ATG14MAP1LC3AMAP1LC3BOPTNVDAC1ATG5CSNK2A2MFN1TOMM22

Paper: PMC9636133
